Gene lists read by software from the paper's tables and supplementary files (Rummagene). Names were converted to human gene symbols, whatever the organism studied; row order is not kept.

Genes (6): ACHE APP BCHE CHRM2 HTR2A MAPT
Column: etm-22-05-10687.nxml--Gene_symbol
Caption: (RMSD) was <0.2 nm and the results revealed that the docking method was reliable (**Table I**)  Target protein function and root mean square deviation valuesACHEBCHEAPPHTR2ACHRM2MAPT

Paper: PMC8438686
